Paper: PMC11153103
Source: Rummagene, which extracts columns of genes from supplementary tables. Genes are given as human symbols even where the study used another organism, and not in the table's order.

Column: mmc4.docx-0-Characteristics
Genes (14): AKR1C3 AURKA AKR1C2 EGFR PPARG GRIA3 TTPA TFRC CAV1 TRIM46 GOT1 PEBP1 CA9 TRIB3
